Paper: PMC10792874
Gene lists read by software from the paper's tables and supplementary files (Rummagene). Names were converted to human gene symbols, whatever the organism studied; row order is not kept.

Column: 13075_2023_3229_MOESM2_ESM.xlsx-Sheet1-Table_S2_The_correlation_between_top_20_DEGs_and_clinical_features
Genes (18): ADAMDEC1, CXCL9, EPSTI1, FCRL3, FPR3, GBP5, ICOS, IFIT3, LAMP3, MMP9, NLRC5, OR2I1, PARP9, PTPRC, STAT1, TAP1, TNFRSF9, TRIM22
